Paper: PMC11843207
Source: Rummagene, which extracts columns of genes from supplementary tables. Genes are given as human symbols even where the study used another organism, and not in the table's order.

Column: br-22-04-01934.nxml-Table_I-Gene
Genes (10): BAP1, AKT1, KLF4, NF2, SMO, TRAF7, PIK3CA, SMARCB1, POLR2A, SMARCE1
